Paper: PMC6756032
Gene lists read by software from the paper's tables and supplementary files (Rummagene). Names were converted to human gene symbols, whatever the organism studied; row order is not kept.

Column: 41375_2019_499_MOESM2_ESM.xlsx-S5_test_dataset_markers-marker_receptor_chain
Caption: Supp. Table
Genes (6): IGH, IGK, TRA, TRB, TRD, TRG
